Paper: PMC4777381 (part 1 of 2)
Gene lists read by software from the paper's tables and supplementary files (Rummagene). Names were converted to human gene symbols, whatever the organism studied; row order is not kept.

Column: pone.0150624.s006.xlsx-dif_exp_AD-ZBTB38; pone.0150624.s007.xlsx-dif_exp_AD-ZBTB38
Caption: 2743 genes that had aging related expression profiles, were clustered into 12 modules (see **S3 Table**)  Module genes in module analysis.The aging related genes are clustered into different modules where the colors indicate the membership in Fig 1.(XLSX)  Click here for additional data file
Genes (1256): AAK1 ABCA1 ABCB1 ABCC5 ABCF2 ABHD10 ABHD2 ABHD6 ACACA ACACB ACKR3 ACLY ACOT7 ACP1 ACSL6 ACSS1 ACTB ACTG1 ACTL6B ACTR1A ADAM22 ADAM23 ADAM33 ADARB1 ADCYAP1 ADD1 ADD2 ADD3 ADSL AFF1 AFF4 AGAP3 AGBL5 AGK AGPAT1 AGPAT3 AHCYL1 AJAP1 AK3 AKAP13 AKAP8L AKIRIN2 AKT2 AKT3 ALDH6A1 ALDOA ALKBH7 AMER2 AMER3 ANAPC16 ANAPC5 ANGPT1 ANGPT2 ANKH ANKRD11 ANKRD12 ANKRD13A ANKRD13D ANP32B AP1S2 AP2A2 AP2S1 APC APLP2 APMAP AQP4 ARF3 ARHGDIA ARHGEF10 ARHGEF10L ARHGEF12 ARHGEF26 ARHGEF40 ARHGEF7 ARID1B ARID2 ARLN ARMC8 ARMC9 ARPC4 ARPC5L ARRB1 ARSD ASAH2B ASB1 ASCL1 ASMTL ASPH ATF7IP ATG5 ATM ATP10B ATP11C ATP1A2 ATP2A3 ATP2B2 ATP5F1C ATP5F1D ATP5IF1 ATP5MC3 ATP5MG ATP5MJ ATP6V0E1 ATP8A2 ATRNL1 ATXN10 AURKAIP1 AZI2 B4GALT7 B9D1 BABAM2 BAG5 BAG6 BAZ1A BBX BCAS2 BCL6 BCL9L BDH2 BEND5 BGN BICD1 BIN1 BLVRA BMAL2 BMP2K BMP7 BMPR1B BNIP1 BNIP2 BPNT2 BPTF BRAP BRD4 BRK1 BRWD1 BTBD7 BTF3 BTN2A1 BTN3A3 C11orf58 C18orf54 C5orf24 CA10 CAB39 CABLES1 CABP1 CABYR CACNA1E CACNB2 CACTIN CADM1 CADM3 CADPS CALCOCO2 CALD1 CAMK2B CAMK2D CAMKK2 CAMSAP1 CAND1 CAP1 CAPN1 CAPRIN1 CARHSP1 CARS2 CAST CBL CBX5 CCDC149 CCDC152 CCDC50 CCNT1 CD200 CD2BP2 CD44 CDADC1 CDC14A CDC14B CDC16 CDC42EP4 CDC42SE1 CDK13 CDK19 CDK6 CDKN2D CELF2 CELF4 CEP104 CEP295 CEP350 CEP68 CEP97 CFAP410 CFAP68 CFLAR CGNL1 CHCHD7 CHD1 CHD4 CHD7 CHD9 CHDH CHMP1B CHRM3 CIMAP1B CIRBP CKAP5 CLASP2 CLCN4 CLIP1 CLMN CLN8 CLTA CLTB CLU CMBL CMIP CMTM6 CNOT4 CNPY2 CNTRL COG3 COL1A2 COL27A1 COL5A3 COMMD4 COPS8 COX4I1 COX5B CP CPEB3 CPEB4 CPM CRCP CREBRF CRHR1 CSE1L CSNK1A1 CSNK1G2 CSNK2A1 CSPP1 CSRNP1 CSRNP3 CTBP1 CTBP2 CTDSP2 CTSB CUEDC1 CUL3 CUX1 CYB561 CYB5A CYLD CZIB DAAM1 DAGLB DAZAP1 DCAF15 DCAF7 DCAF8 DCLK1 DCLRE1C DCN DCTN1 DDR2 DDT DDX11 DDX17 DDX28 DGKE DGKG DHPS DHX30 DIAPH1 DIDO1 DIP2A DIPK1A DIPK1B DLC1 DLG3 DLGAP4 DMAC1 DNAH1 DNAJA3 DNAJA4 DNAJC1 DNAJC5 DNAJC8 DNASE1 DNM1L DNPH1 DOCK5 DOCK6 DOP1A DPCD DPF3 DPH5 DPP6 DPP8 DSTN DTNA DUSP8 DVL1 DYNLRB1 DYRK4 DZIP3 EARS2 EBF1 EBP ECHDC1 ECHDC2 EDA EDF1 EEF1A1 EFCAB14 EGFR EGR1 EHD1 EHD3 EHF EHMT1 EIF1 EIF3B EIF3F EIF3K EIF3L EIF3M EIF4EBP2 EIF5 EIF5A EIF5B ELF1 ELMOD2 ELP2 EMC1 EMC3 EMC4 EML3 EML4 ENAH ENO1 ENSA ENTPD6 ENTR1 EP300 EP400 EPB41L3 EPB41L4B EPC1 EPHA5 EPS15L1 ERBB3 ERBIN ERGIC1 ERLEC1 ERO1A ETNK1 EWSR1 EXOG EXOSC1 EXOSC3 EXOSC4 EZH1 EZR FABP3 FAF1 FAIM2 FAM107B FAM120A FAM120AOS FAM162A FAM174B FAM204A FAM241B FANCM FAR2 FARSB FBRSL1 FBXO32 FBXO9 FBXW12 FGD2 FGD4 FGF1 FGF14 FGFR1 FGFR1OP2 FGFR2 FH FHL1 FIBP FIGN FKBP1A FLT1 FMNL2 FN1 FNBP1 FOXK2 FOXN3 FOXO1 FOXP2 FRMD4A FRYL FTCD FUS FXR1 FZD8 G3BP1 GAB1 GABARAPL1 GABBR2 GABRA1 GABRA4 GABRB3 GABRD GABRG2 GALNT1 GALNT15 GAP43 GAPDH GAREM1 GART GAS2L1 GATD3 GBP1 GFAP GFM1 GFM2 GFRA2 GHITM GIN1 GKAP1 GLG1 GLIS3 GLS GLS2 GLUL GLYR1 GNA11 GNA12 GNAQ GNAS GNB5 GNG12 GNL1 GOLIM4 GOSR2 GPAM GPATCH2L GPBP1 GPCPD1 GPER1 GPHN GPM6B GRAMD2B GRHPR GRIK2 GRIN1 GRIN2C GRK6 GSK3B GSN GSS GSTO1 GTF2F1 GTF3A HABP4 HADHA HAUS2 HCN2 HECTD4 HFE HIF3A HINT1 HIP1R HIPK2 HIVEP3 HLA-DQB1 HLA-E HMGB3 HNRNPC HNRNPDL HNRNPUL1 HP1BP3 HS6ST3 HSP90AB1 HSPA9 HTR2A HUWE1 ICA1 ID4 IDH3B IDH3G IDI1 IDS IFI16 IFNAR2 IFT38 IFT43 IGFBP7 IGIP IKZF4 IL17RB IL6ST INO80D INPP4A INTS10 INTS11 INTS4 IPO5 IQCK IQGAP1 IQSEC1 IRAG1 IREB2 IRF2BP2 IRGQ ITFG1 ITGB5 ITPKB ITPR2 ITPRIPL2 ITSN1 IVD JAK1 JPT1 JUN JUND KANK1 KAT6B KATNB1 KCNE4 KCNIP2 KCNK7 KCNN3 KCNS2 KCNV1 KCTD1 KCTD2 KDM4B KDM4C KDM5A KDM5B KDM6A KDM6B KHSRP KIAA1217 KIAA1549L KIF13A KIF1B KIF3C KIF5B KIF9 KIZ KLC1 KLF6 KLF7 KLHDC10 KLHL24 KLHL5 KLHL7 KMT2A KMT2C KMT2E KMT5B KNOP1 KPNA1 KPNB1 KRCC1 LAMP2 LARP1 LARP4B LARS1 LATS2 LCOR LDHB LDLRAP1 LEF1 LEPROT LGALS8 LIFR LIMA1 LMF1 LMLN LMO3 LPAR1 LPP LRCH3 LRP10 LRP6 LRRC58 LRRFIP1 LSM4 LTAP1 LTBP1 LTBP2 LUC7L3 LUZP1 LYRM9 LZTS2 MACF1 MACROH2A1 MADD MAFF MAGI1 MAML2 MAP1LC3A MAP2K4 MAP2K5 MAP3K20 MAP4 MAP4K4 MAP6D1 MAPK1 MAPK14 MAPRE2 MAPT MARK3 MAST2 MAST4 MBD3 MCAM MCF2 MCF2L MCL1 MCM4 MDH2 MDM2 MDM4 MECOM MED1 MED13L MED16 MED8 MEF2C MEGF10 METTL26 METTL3 MFF MFHAS1 MICAL2 MICALL2 MID1 MID1IP1 MIER2 MINDY1 MINK1 MIOS MKKS MKLN1 MOBP MPRIP MRPL41 MRPL9 MRPS12 MRPS15 MRPS22 MRPS26 MRPS30 MRPS5 MRS2 MSI2 MT-ATP6 MT1F MT1X MTHFR MTMR4 MTO1 MTRFR MTUS1 MXRA7 MYADM MYLK MYO10 MZF1 N4BP1 N4BP2L2 NAA38 NACA NADK2 NAP1L5 NAPA NASP NAV1 NAV2 NAV3 NBPF1 NCAM1 NCAPH2 NCDN NCOA1 NDUFAF5 NDUFB10 NDUFS7 NEDD1 NEFL NEK1 NELFCD NEO1 NFAT5 NFATC2 NFATC3 NFE2L2 NFIA NFIB NFIC NFKBIZ NHSL1 NIPAL3 NIPBL NIPSNAP1 NKAIN4 NKTR NMRAL1 NOL3 NOLC1 NOTCH2 NPAS3 NPL NQO2 NR2F2 NRF1 NRG2 NRXN3 NSD2 NSD3 NSG1 NSUN6 NTMT1 NTRK2 NTRK3 NUB1 NUCKS1 NUDC NUDCD3 NUMA1 NUP50 NXPE3 OAZ1 OBSL1 OCIAD1 OGA OGFRL1 OGT OPA1 OPTN ORAI2 ORC5 OSBP2 OSBPL11 OSER1 OTUB1 OTUD4 OXLD1 PACS2 PAFAH1B1 PAIP2 PAK1 PALLD PANK2 PAQR8 PARD3 PARL PARP2 PARP6 PARVA PBXIP1 PCBP2 PCM1 PCMT1 PCSK5 PCYOX1L PDE1A PDK3 PDK4 PDLIM5 PEBP1 PECAM1 PELI1 PER1 PEX13 PFDN5 PGK1 PGM2L1 PHF20L1 PHF21A PHF3 PHF6 PHYKPL PIAS2 PIEZO2 PIGT PIK3C2A PINK1 PITHD1 PITPNA PITPNC1 PKN2 PKNOX1 PLA2G5 PLEKHG2 PLIN5 PLPBP PLPP3 PM20D2 PMP2 PNISR PNN PNPLA8 POLR1B POLR2C POLR3C PON2 POU2F2 POU3F2 PPA2 PPARA PPFIBP1 PPIB PPIG PPM1K PPME1 PPP1R11 PPP1R3D PPP1R7 PPP2CA PPP2R1B PPP2R2C PPP4R3A PQBP1 PRDM2 PRDX2 PRELP PREP PREX1 PRKAB2 PRKCB PRKD3 PRKG1 PRPF31 PRPF40A PRR11 PRRC2C PRSS2 PSEN2 PSMA1 PSMB1 PSMB2 PSMB4 PSMD11 PSMD4 PSME3 PSME3IP1 PTAR1 PTGER3 PTMA PTN PTP4A2 PTPN13 PTPN3 PTPRM PTPRN2 PTPRS PWP1 PXDC1 QKI QNG1 RAB11A RAB11FIP3 RAB18 RAB27A RAB2A RAB31 RAD51C RAF1 RALGAPA1 RAP1GDS1 RAPGEF3 RAPH1 RASSF4 RASSF8 RBBP4 RBBP6 RBFOX1 RBFOX2 RBM17 RBM25 RBM5 RBMS1 RBMS3 RBP4 RC3H2 RECQL RER1 RETREG1 RETREG2 REV3L REX1BD REXO2 RFX4 RGS12 RGS4 RGS5 RGS7 RHBDD2 RHEB RHOBTB3 RHOJ RHOQ RIIAD1 RIMKLB RIN2 RIOK3 RNF126 RNF17 RNF181 RNF187 RNF213 RNPC3 RORA RPL14 RPL15 RPL24 RPL29 RPLP0 RPRD1A RPS6 RRBP1 RRP36 RSBN1 RSF1 RTF2 RUFY3 RUNX1T1 RUSF1 RUVBL2 RWDD2B SALL3 SAMHD1 SAMM50 SAP30 SASH1 SAT1 SCAF11 SCAF4 SCAMP1 SCARB1 SCARB2 SCN2B SCN3B SCN8A SCRIB SDF4 SDHAF1 SEC14L1 SEC22C SECISBP2L SEL1L SELENOI SEMA4F SEMA6A SEPTIN7 SEPTIN8 SEPTIN9 SERGEF SERINC3 SERP2 SERPINB6 SET SEZ6L SEZ6L2 SF3B1 SFSWAP SFTPB SFXN5 SGSM2 SH3GLB2 SIK3 SIVA1 SKI SKIC8 SKP1 SLC11A2 SLC12A7 SLC15A2 SLC16A1 SLC16A7 SLC17A7 SLC1A6 SLC25A14 SLC25A29 SLC25A48 SLC35B1 SLC35E1 SLC35F3 SLC41A3 SLC43A3 SLC44A1 SLC4A4 SLC5A3 SLC60A1 SLC6A15 SLC6A2 SLC7A11 SLC7A2 SLCO3A1 SLFN5 SLIT3 SMAD5 SMARCA4 SMARCC1 SMC3 SMCHD1 SMIM7 SMURF2 SNAP23 SNAP25 SNAPC3 SNCA SNRNP48 SNRPA1 SNRPB SNX3 SON SORBS1 SORL1 SOX2 SOX4 SOX5 SOX9 SPAG9 SPART SPATA13 SPG11 SPG7 SPIRE2 SPON1 SPPL3 SPTAN1 SPTBN1 SRGAP1 SRPK2 SRRM2 SRSF1 SRSF3 SRSF5 SRSF8 SSPN SSX2IP STAG2 STAT5B STAU2 STK32C STMN1 STMN2 STOM STON2 STOX2 STX7 STYX SUCLG2 SUPT7L SUSD4 SV2B SYMPK SYN2 SYNCRIP SYNPO2 SZRD1 TAF15 TAF1B TAF3 TAF9B TAOK1 TBCB TBL1X TCEA2 TCF12 TCF3 TCF4 TCF7L2 TDRKH TEAD1 TENT2 TET2 TEX264 TFEB TGFB2 TGFBR1 TGFBR3 THAP4 THRA THRAP3 THUMPD3 THY1 THYN1 TIMM17A TIMM23 TIMP3 TIRAP TJAP1 TJP2 TLE4 TLK2 TLN2 TLR4 TMBIM4 TMC6 TMCC1 TMEM127 TMEM151B TMEM242 TMEM259 TMEM67 TMEM97 TMT1A TMTC2 TMTC3 TMX4 TNPO1 TNRC6A TNRC6B TNS1 TNXB TOB2 TOLLIP TOMM22 TOR1A TOR1AIP2 TPD52 TPGS2 TPI1 TPM1 TPM3 TPP1 TPP2 TPPP TRA2A TRA2B TRAF3IP2 TRAK1 TRAP1 TRAPPC3 TRIL TRIM14 TRIM2 TRIM27 TRIM38 TRIM4 TRIM8 TRIO TRIOBP TRO TRPS1 TTC17 TTC28 TUBA1B TUBA1C TUBB TUBB3 TUBB4B TUFM TUG1 TUSC3 TXNDC15 TXNIP TXNL4A UBC UBE2D2 UBE2D4 UBE2L3 UBE2N UBE2V2 UBE2Z UBE3A UBN2 UBQLN4 UBXN2A UEVLD UGGT2 UQCR10 UROD USE1 USH1C USP10 USP14 USP34 USP36 USP42 USP47 USP53 UTP4 VAMP2 VCAN VEZF1 VMA21 VPS26B VPS35 VPS53 WARS1 WASF2 WDR1 WIPI2 WNK1 WNK2 WWC1 WWC3 WWTR1 XAF1 XPNPEP3 YAP1 YIPF2 YME1L1 YPEL5 YWHAZ ZBED6 ZBTB20 ZBTB43 ZBTB47 ZBTB7A ZC2HC1A ZC3H7B ZC3HAV1 ZCCHC24 ZEB2 ZFHX3 ZFR ZFTRAF1 ZFYVE16 ZHX2 ZMIZ2 ZMYM5 ZNF148 ZNF160 ZNF207 ZNF224 ZNF230 ZNF264 ZNF346 ZNF396 ZNF397 ZNF444 ZNF462 ZNF512 ZNF652 ZNF664 ZNF678 ZNF710 ZNF770 ZNF785 ZNF827 ZNF93 ZNRF1 ZSCAN18 ZXDC

Column: pone.0150624.s006.xlsx-AD_textmining-genes; pone.0150624.s004.xlsx-aging_related_gene_expression-sybol
Genes (2450): A4GALT AAAS AATF ABCB7 ABCG2 ABHD11 ABHD14B ABHD4 ABI2 ACACB ACAD9 ACADM ACADSB ACAP2 ACAT2 ACBD4 ACBD5 ACOT2 ACOT7 ACOT8 ACP1 ACSL3 ACSL4 ACSL5 ACSL6 ACSS2 ACTB ACTG1 ACTN2 ACTN4 ACTR10 ACTR3B ACVR2A ACVR2B ADAM22 ADAR ADARB2 ADCY1 ADCY3 ADD1 ADGRB3 ADGRE2 ADH1A ADIPOR2 ADK ADORA2A ADRM1 ADSL AGGF1 AGK AGPAT2 AGPS AGT AGTPBP1 AHCTF1 AHCY AHCYL1 AHNAK AHR AIFM3 AIMP2 AJAP1 AKAP1 AKAP7 AKAP8 AKAP8L AKNA AKT1 ALDH1L1 ALDOA ALG11 ALG13 ALG14 ALOX12B ALPP ALS2CL ALYREF AMACR AMD1 AMER1 AMH AMIGO1 ANAPC10 ANAPC7 ANG ANGPT2 ANGPTL2 ANGPTL4 ANKDD1A ANKRA2 ANKRD13B ANKRD16 ANKRD17 ANKRD30B ANKRD50 ANKRD6 ANKZF1 ANO4 ANP32B ANXA11 ANXA3 ANXA7 AP1S1 AP2S1 AP3S1 AP3S2 APBB1 APBB2 APEX1 APLNR APOLD1 APOO APPL1 AQP1 AQP11 ARAF ARAP2 ARF4 ARF5 ARFGEF3 ARHGAP12 ARHGAP20 ARHGEF6 ARHGEF7 ARID2 ARID3A ARIH1 ARK2C ARL5B ARL6IP4 ARMC1 ARMC10 ARMC5 ARMCX1 ARMCX3 ARPC2 ARPP21 ARRB1 ARRDC2 ARSB ASB3 ASB6 ASH2L ASIC2 ASIC3 ASPHD2 ASTN1 ATAD1 ATCAY ATE1 ATF2 ATF6 ATF6B ATG10 ATG12 ATG13 ATG4C ATG9A ATN1 ATOH8 ATOSB ATP13A1 ATP1A1 ATP1B1 ATP23 ATP2A2 ATP2B1 ATP2C1 ATP2C2 ATP5F1A ATP5F1C ATP5MC1 ATP5MC2 ATP5MC3 ATP5MG ATP5PB ATP5PF ATP6AP2 ATP6V0A4 ATP6V0C ATP6V0D1 ATP6V1G2 ATP8A1 ATP8A2 ATRN ATXN10 ATXN2 ATXN3 ATXN7L2 AUH AUP1 AZGP1 AZIN1 B3GALNT1 B3GAT3 BAD BAG4 BANF1 BARD1 BAZ1B BBC3 BBOX1 BBS7 BBS9 BCAN BCAR3 BCCIP BCHE BCKDHB BCL2 BCL2L1 BCL6 BCL9 BCORL1 BCS1L BECN1 BEST1 BEST3 BET1 BEX1 BEX3 BEX5 BHLHE22 BHLHE41 BID BIRC2 BIRC3 BLOC1S2 BLOC1S6 BMAL1 BMP2 BMP2K BMP4 BNIP1 BNIP3L BOC BPGM BPNT2 BRD10 BRD7 BRD9 BRF1 BRI3BP BRINP3 BRMS1L BRWD1 BSDC1 BSG BSPRY BTBD1 BTBD10 BTBD3 BTBD7 BTF3L4 BTN2A1 BTN3A1 BTN3A3 BZW2 C1GALT1C1 C1QBP C1QTNF5 CA10 CA11 CABIN1 CACNA1A CACNA1G CACNB4 CACNG7 CACYBP CADM2 CADPS CALB2 CALD1 CALML4 CAMK4 CAMSAP1 CAND1 CAPG CAPRIN1 CARF CARM1 CARMIL2 CASC3 CASK CASP7 CASP8AP2 CAST CBLN1 CBS CBX6 CCAR1 CCAR2 CCDC107 CCDC112 CCDC120 CCDC126 CCDC28A CCDC34 CCDC69 CCDC88B CCDC89 CCHCR1 CCKBR CCM2 CCNA1 CCNC CCND2 CCNDBP1 CCNH CCNK CCNT1 CCS CCT2 CCT7 CD200 CD2AP CD44 CD8B CDA CDAN1 CDC123 CDC42 CDC42EP5 CDCA4 CDH10 CDH13 CDK10 CDK11A CDK13 CDK5 CDK5R1 CDK5R2 CDK8 CDKAL1 CDKN2C CDO1 CDV3 CEBPB CEBPD CEBPG CEBPZ CELF2 CELF3 CELF6 CELSR3 CEMIP2 CENPT CEP164 CEP43 CEP68 CEP70 CERS5 CERT1 CFB CFH CFI CFLAR CGREF1 CHCHD3 CHCHD6 CHD4 CHD8 CHD9 CHERP CHGB CHKA CHKB CHL1 CHMP1A CHMP2A CHMP2B CHMP4B CHMP5 CHN2 CHRNA10 CHST3 CIAO1 CIAO3 CIAPIN1 CIB2 CIC CIPC CISD2 CIT CITED1 CIZ1 CKAP2 CKS1B CLASP1 CLASP2 CLASRP CLCN4 CLCN7 CLDN1 CLDN14 CLDN5 CLDN9 CLEC5A CLIP2 CLN6 CLSTN3 CLTA CLTB CLUL1 CLYBL CMAS CNIH1 CNIH2 CNOT1 CNOT3 CNOT4 CNOT7 CNR1 CNTN1 CNTN4 CNTN6 COASY COG5 COG6 COL6A1 COL8A2 COMMD3 COMMD5 COMMD7 COMMD8 COMMD9 COPS4 COPS5 COPS8 COPZ1 COQ2 COQ5 COQ6 COQ7 CORO1C COX11 COX19 COX5A COX7A2 COX8A CP CPEB3 CPLX3 CPM CPSF1 CRADD CRBN CREB1 CREB3 CREBL2 CREBZF CRH CRISPLD2 CRMP1 CROCC CRTAP CRTC2 CRYAB CRYBB2 CRYM CRYZL1 CSE1L CSNK1A1 CSNK1G3 CSPG5 CST3 CTBP1 CTDSP1 CTHRC1 CTIF CTNNB1 CTSA CTXN1 CUEDC2 CUL2 CUL4A CUL5 CUTA CUX2 CWF19L1 CXADR CXCL1 CXCL12 CXXC1 CXXC5 CYB5D2 CYCS CYFIP1 CYLD CYP21A2 CYP26A1 CYP26B1 CYP46A1 DACT1 DAGLA DAGLB DAP3 DAZAP2 DBT DCAF6 DCAF8 DCBLD1 DCK DCLK1 DCTN3 DCTN6 DCTPP1 DCUN1D1 DCUN1D5 DCX DCXR DDIT4 DDIT4L DDR2 DDT DDX10 DDX21 DDX25 DDX27 DDX47 DDX56 DDX6 DEGS1 DENND2B DENND4C DGCR2 DGCR8 DGKB DGKG DGKI DHRS3 DHRS7B DHX16 DHX34 DHX36 DHX9 DIABLO DIAPH1 DIXDC1 DLC1 DLG3 DLGAP1 DLK2 DLL3 DMAC2L DMKN DMXL2 DNAI1 DNAJA1 DNAJB11 DNAJB12 DNAJB2 DNAJC14 DNAJC18 DNAJC19 DNER DNM1L DOCK9 DOK5 DOP1B DPH2 DPH5 DPM1 DPP10 DPP7 DPP9 DRAM1 DRD3 DRG2 DSTN DTD1 DTNA DTNBP1 DTWD2 DTX1 DTYMK DUSP11 DUSP19 DUSP28 DVL2 DYNC1H1 DYNC1I2 DYNC2LI1 DYNLL2 E2F4 E2F5 EBAG9 EDC3 EDIL3 EDN1 EDN3 EEF1B2 EEF1E1 EEIG2 EFEMP2 EFNA4 EFNB3 EGFL7 EGFL8 EGR1 EGR2 EHD2 EHMT2 EI24 EID2 EIF1B EIF2AK2 EIF2AK4 EIF3E EIF3F EIF3I EIF3J EIF3M EIF4E3 EIF5 EIPR1 ELAPOR2 ELAVL2 ELF2 ELMO1 ELMO2 ELMOD1 ELMOD3 ELOC ELOVL7 ELP3 ELP6 EMC2 EMC3 EMC4 EMC6 EML3 ENOPH1 ENSA ENTPD2 ENTPD6 ENY2 EPB41L4B EPC2 EPHA2 EPHA4 EPHX1 EPS15 ERCC1 ERCC5 ERCC8 ERGIC1 ERLIN1 ESS2 ESYT1 ETF1 ETFA ETV5 ETV6 EVI5 EWSR1 EXOC4 EXOC6 EXOSC3 EXOSC6 EZH1 F11R FAF1 FAIM FAIM2 FAM107A FAM135A FAM13A FAM174A FAM234B FAM3C FAM89B FAM91A1 FANCB FANCL FAR2 FARS2 FARSB FASTK FASTKD2 FASTKD3 FBH1 FBL FBLN2 FBN3 FBXL17 FBXO11 FBXO22 FBXO28 FBXO3 FBXO31 FBXO43 FBXO9 FBXW4 FBXW9 FCN3 FEN1 FEZ1 FGF12 FGF13 FGF17 FGF18 FGFRL1 FGR FHL1 FHOD3 FIGNL1 FIZ1 FJX1 FKBP1A FKBP2 FKBP5 FKBP8 FKRP FLNA FLYWCH1 FNDC5 FNTA FOSB FOSL2 FOXO3 FOXO4 FOXP1 FOXRED1 FRAS1 FRMD4A FRMPD1 FSTL3 FTL FXN FXYD5 FYTTD1 FZD4 G3BP1 G3BP2 G6PD GAA GABARAPL2 GABBR2 GABRA1 GABRB1 GABRB3 GAD1 GAD2 GADD45GIP1 GALK2 GALNT3 GAR1 GARNL3 GART GAS6 GATAD1 GBA1 GBE1 GBP2 GCAT GCHFR GCNA GDI1 GET1 GFAP GFM2 GFOD1 GGCX GGH GGT5 GGTLC1 GHDC GIGYF1 GIMAP2 GIT2 GJA1 GJA4 GK GLA GLE1 GLO1 GLRA2 GLRB GLRX2 GLT8D2 GMEB2 GMPR GMPR2 GNAI1 GNAO1 GNAQ GNE GNG10 GNG2 GNG3 GNG4 GNL3L GNPTAB GNRH1 GOLGA1 GOSR1 GOSR2 GP1BA GPALPP1 GPC1 GPN2 GPR146 GPR61 GPRASP3 GPRC5B GPRC5C GPSM3 GRAMD1C GRAMD2B GRB2 GRIK1 GRIK2 GRIPAP1 GRM3 GRM7 GRWD1 GSDMD GSPT2 GSR GSTA4 GSTO1 GTF2A2 GTF2B GTF2H3 GTF2H5 GTF3C1 GUF1 H1-2 H2AC4 H2BC12 H3-3B HACD1 HACD4 HACL1 HAPLN1 HARS1 HARS2 HAUS2 HAUS7 HBD HBS1L HCCS HCN3 HDAC7 HDAC9 HEATR3 HECTD2 HELZ HEMK2 HEPH HERPUD2 HEXD HEXIM1 HGS HIF3A HIGD1B HIRA HK1 HLTF HM13 HMBS HMGCLL1 HNMT HNRNPA0 HNRNPA1 HNRNPA3 HNRNPDL HNRNPK HNRNPL HNRNPR HOXB6 HPCA HPCAL1 HPCAL4 HPR HPRT1 HPS5 HSBP1 HSD17B7 HSF4 HSPA4 HSPA8 HSPB6 HSPBP1 HSPH1 HTR2C HTR3B HTRA2 HUWE1 HVCN1 HYAL2 IARS1 IARS2 ICA1 ICA1L IDE IDH1 IFI6 IFITM1 IFITM2 IFITM3 IFNAR2 IFT122 IFT140 IFT20 IFT27 IFT52 IGDCC3 IGDCC4 IGF2R IGFBP3 IGSF1 IKZF4 IL11RA IL13RA2 IL17RC IL18 IL18R1 IL18RAP IL1R2 IL1RAPL1 IL26 IL4R ILF2 ILF3 ILK ILKAP IMMP1L ING3 INPP4B INSIG1 INSR INTS10 INTS9 IPO4 IPO5 IQSEC3 IREB2 IRF2BP1 IRF3 IRF9 IRX1 IRX3 ISCA1 ISOC1 ITFG1 ITGA10 ITGA3 ITGA8 ITGB1BP1 ITGB4 ITPK1 ITPKB ITPKC ITSN1 IWS1 JADE2 JAZF1 JDP2 JUND JUP KANSL1 KAT6A KATNIP KAZALD1 KBTBD7 KBTBD8 KCNH7 KCNIP4 KCNJ10 KCNJ16 KCNK1 KCNN2 KCNN3 KCTD10 KCTD2 KCTD6 KCTD8 KDM3A KDM4B KDSR KEAP1 KHK KHSRP KIAA0408 KIF19 KIF1A KIF1B KIF1C KIF27 KIF2A KIF3B KIFAP3 KIFBP KIT KITLG KLF15 KLHL21 KLHL23 KLHL27 KLHL4 KLHL8 KPNA6 KRCC1 L3MBTL2 LAGE3 LAMA5 LAMB2 LAMTOR2 LANCL1 LANCL2 LAPTM4A LAPTM4B LARP1B LARP4 LAS1L LAT LCLAT1 LCMT1 LDOC1 LEO1 LETMD1 LGALS3 LGALSL LGI4 LGMN LGR6 LHFPL5 LIME1 LIMK1 LIMK2 LIN7B LINGO1 LMAN2L LMBR1 LMBR1L LMBRD2 LMF2 LMNB2 LMO3 LMOD1 LMOD3 LPL LPP LRFN2 LRP10 LRP8 LRPAP1 LRRC1 LRRC23 LRRC24 LRRC32 LRRC40 LRRC45 LRRC8A LRRFIP1 LRRN1 LRRTM4 LSM10 LSM11 LSM12 LSM3 LSM8 LSS LTBP3 LTC4S LUM LUZP1 LXN LY96 LYNX1 LYPLA1 LYPLAL1 LYRM2 LZTS3 MACROD1 MACROH2A1 MAD2L1 MAD2L1BP MAEA MAF MAF1 MAFB MAFF MAGED1 MAGED2 MAGEH1 MAGI1 MAGOH MAL2 MAML1 MAN1A1 MAN2C1 MANSC1 MAOA MAOB MAP1A MAP1B MAP2K6 MAP2K7 MAP3K14 MAP3K6 MAP4 MAPK1 MAPK6 MAPK9 MAPRE3 MARCKS MASP1 MAX MBD6 MBOAT2 MBTPS2 MC1R MCAT MCCC2 MCEE MCM4 MCM7 MCM8 MCRS1 MDGA1 MDGA2 MDH2 MDP1 ME2 MECOM MECR MED12 MED13L MED15 MED27 MED7 MED8 MED9 MEF2B MEPCE METAP1 METTL13 METTL5 METTL6 MFSD11 MGAT1 MGLL MGST3 MIA2 MICALL2 MICB MICOS13 MIER2 MINAR1 MINDY1 MINDY2 MIPEP MKKS MKLN1 MLEC MLH1 MLLT11 MLXIPL MMACHC MMD MMS19 MN1 MNT MOAP1 MOB3A MOB3C MOB4 MOCS2 MORC2 MORC3 MORF4L2 MORN2 MPC1 MPC2 MPHOSPH10 MPHOSPH6 MPPED2 MPZL2 MRE11 MRPL18 MRPL20 MRPL21 MRPL22 MRPL27 MRPL3 MRPL36 MRPL38 MRPL39 MRPL44 MRPL45 MRPL46 MRPL48 MRPL52 MRPL54 MRPL55 MRPL57 MRPS2 MRPS21 MRPS23 MRPS24 MRPS27 MRPS33 MRPS7 MSL3 MSMO1 MT1A MT1E MT1F MT1G MT1M MT1X MT2A MT3 MTA2 MTF2 MTMR10 MTMR12 MTMR3 MTRF1 MTSS1 MTX1 MTX2 MUC1 MUC20 MVP MXD3 MYBPC1 MYD88 MYEF2 MYH14 MYO16 MYO18A MYO5A MYO7A MYO9B MYOT MYT1 MYT1L N4BP2 NAA30 NACA NACC1 NALCN NAPEPLD NAPG NAT9 NAV3 NBEA NBL1 NBN NCAM2 NCAPH2 NCDN NCOA2 NCOA4 NCS1 NDC1 NDN NDRG1 NDST1 NDUFA11 NDUFA9 NDUFAF1 NDUFAF7 NDUFB1 NDUFB3 NDUFB5 NDUFB6 NDUFS3 NDUFS4 NDUFV1 NEDD8 NEDD9 NEIL1 NEK8 NELFA NELFCD NELL1 NELL2 NETO2 NEUROD2 NFE2L3 NFIC NFIX NFKB1 NFKBIA NFKBIB NFKBIL1 NFU1 NFX1 NGB NGRN NHP2 NHSL3 NIPA2 NIT2 NKIRAS1 NLGN3 NLGN4X NME1 NME7 NMI NMNAT2 NMU NNAT NNT NOL10 NOL4 NOL6 NOL8 NOL9 NOMO2 NOMO3 NOP10 NOP14 NOP53 NOP56 NOS1AP NOTCH4 NOVA1 NPAS1 NPTX2 NR1H2 NR1H3 NR2C2AP NR2F1 NRBF2 NRBP1 NRG3 NRXN1 NRXN3 NSD2 NSDHL NSF NSG2 NSRP1 NSUN5 NT5C2 NT5DC2 NTNG1 NTRK2 NTSR2 NUCKS1 NUDC NUDT21 NUDT6 NUDT9 NUP133 NUP188 NUP205 NUP35 NUP42 NUP43 NUP50 NUPR1 NXNL1 NXPH1 OAT OAZ2 OCA2 OCIAD1 ODAD4 OFD1 OGDH OGFR OLFML3 OPN3 OR2A1 OS9 OSBPL10 OSBPL2 OSBPL7 OSGIN1 OSTC OSTF1 OTOF OTUD6B OVGP1 OXCT1 OXTR P2RY11 P2RY13 P3H1 P4HB PA2G4 PAFAH1B1 PAG1 PAIP2 PAK4 PAK5 PAK6 PAN2 PANK1 PANK3 PANK4 PAPSS2 PAQR9 PARP14 PARP6 PARVB PATJ PBLD PBXIP1 PCCB PCDH10 PCDH11X PCDH8 PCDHA7 PCDHAC2 PCDHB3 PCF11 PCGF6 PCMTD2 PCNA PCNX2 PCP4 PCSK1 PCSK4 PCSK7 PDCD2 PDCD6 PDE1A PDE4B PDE4D PDE6D PDGFB PDGFRA PDGFRB PDHA1 PDHB PDHX PDIA6 PDK3 PDK4 PDP1 PDS5A PDSS1 PECAM1 PECR PEG3 PELP1 PEMT PENK PER1 PEX11B PEX2 PEX7 PFDN1 PFDN2 PFKM PFKP PFN2 PGAP1 PGBD4 PGK1 PGM2L1 PGRMC1 PHETA2 PHF14 PHF19 PHKA2 PHKB PHOSPHO2 PHYHD1 PHYHIP PHYHIPL PI4KB PIAS2 PICALM PID1 PIDD1 PIEZO1 PIGB PIGF PIGK PIGP PIGS PIGT PIGX PIH1D1 PIK3CD PIK3R3 PILRB PIM1 PIM2 PIM3 PIP4K2B PIP4P1 PIP5K1B PISD PITPNA PJA1 PKN1 PKN2 PLA1A PLA2G4B PLAA PLAAT1 PLAGL1 PLAGL2 PLCD1 PLD2 PLD5 PLEC PLEKHA3 PLEKHB2 PLEKHF1 PLEKHH3 PLEKHM1 PLIN2 PLPPR4 PLPPR5 PLXNA1 PLXNA2 PMPCA PMS2 PNMA1 PNOC PNPLA2 PNPLA6 PNPLA7 PODXL POGLUT1 POGZ POLDIP3 POLE3 POLG POLR1B POLR1D POLR1H POLR2D POLR2G POLR3K POLRMT POMT2 POP4 POP7 POU2F1 POU6F1 PPA1 PPAN PPARGC1B PPFIA1 PPIA PPID PPIE PPIG PPIH PPM1B PPM1E PPM1F PPP1R13B PPP1R13L PPP1R14B PPP1R14C PPP1R1B PPP2CB PPP2R1A PPP2R2C PPP2R2D PPP2R3A PPP2R3C PPP2R5C PPP2R5D PPP3CA PPP3CB PPP4R3A PPP4R4 PPRC1 PRCC PRDM10 PRDX2 PRDX3 PRDX5 PRG2 PRKACB PRKAR1A PRKAR2A PRKCB PRKCD PRKCE PRKCQ PRKG1 PRKN PRKX PRMT1 PRMT2 PRMT6 PRODH PRPF19 PRPS1 PRPSAP2 PRRC2A PSMA1 PSMA3 PSMA5 PSMA6 PSMA7 PSMB2 PSMB5 PSMB6 PSMB7 PSMB8 PSMC4 PSMC6 PSMD10 PSMD6 PSMD7 PSME3IP1 PSMG1 PSPH PSRC1 PTGR1 PTH1R PTHLH PTOV1 PTP4A1 PTPN2 PTPN23 PTPN9 PTPRA PTPRE PTPRR PTPRU PTS PTTG1 PURG PUS1 PWP1 PXN PYGB PYGL QRFPR QTGAL QTMAN RAB11FIP2 RAB13 RAB1A RAB24 RAB28 RAB2A RAB33A RAB3A RAB3C RAB4A RABEP1 RABL3 RAD23A RAD51C RAD51D RAD54L2 RALB RALGPS1 RAN RANBP1 RANBP3 RANBP6 RAP1GDS1 RAPH1 RARRES1 RARS1 RASD1 RASGEF1A RASL10A RASSF1 RAVER1 RAX2 RB1 RBBP6 RBCK1 RBM14 RBM15 RBM15B RBM17 RBM18 RBM4 RBM41 RBMX RBMX2 RBPJ RC3H1 RCN2 RDH11 RDH13 RDH14 RECQL5 REEP1 REEP3 RELN REPIN1 RERE RFC2 RFC3 RFX1 RFX2 RFX4 RFXAP RGL2 RGS10 RGS12 RGS4 RGS7 RGS7BP RHBDL1 RHBDL3 RHEB RHOBTB3 RHOQ RIC3 RIMKLA RIMS1 RIMS2 RIMS3 RING1 RIOK1 RIPK1 RIT2 RLF RMND1 RMND5A RNASE10 RND1 RND2 RND3 RNF11 RNF112 RNF114 RNF115 RNF175 RNF180 RNF213 RNF31 RNF40 RNF8 RNFT2 RO60 ROBO3 ROM1 RORA RORB RP2 RPA3 RPAIN RPE RPGR RPL13 RPL14 RPL26L1 RPL29 RPL3 RPL39L RPL41 RPL5 RPL6 RPL8 RPRD2 RPRM RPS19 RPS24 RPS26 RPS28 RPS29 RPS6KA1 RPS6KA2 RPS6KA5 RPS7 RPUSD3 RPUSD4 RRAGB RRAS2 RRBP1 RRM1 RRN3 RSAD1 RSPH3 RSPRY1 RSRC1 RSRC2 RSU1 RTCA RTL5 RTL6 RTN1 RTN3 RTN4 RUNDC3B RUNX3 RUSC2 RUVBL2 RWDD1 RWDD3 RXRA RYR3 S100A1 S100A8 S100A9 SAFB2 SAMD4B SAP30BP SARM1 SBK1 SBNO2 SC5D SCAMP1 SCAND1 SCARA3 SCG2 SCG5 SCHIP1 SCN1A SCN3B SCO1 SCOC SCRN1 SDC3 SDC4 SDF2 SDHAF3 SDHB SDHC SEC22C SEC23A SEC31A SEC61A2 SEC61G SEC63 SEH1L SELENBP1 SELENOI SELENOS SELENOT SEMA3E SEMA4B SEMA5A SENP2 SENP5 SERF1B SERINC3 SERPINA3 SERPING1 SERPINI1 SET SETD1A SETD4 SETDB2 SETMAR SEZ6L SF3A2 SF3B2 SF3B4 SF3B5 SF3B6 SFI1 SFSWAP SFXN3 SGCE SGCZ SGIP1 SGSH SH3BGR SH3KBP1 SHC1 SHROOM2 SIGIRR SIGLEC6 SIN3A SIN3B SIRT1 SIT1 SIX4 SKIC8 SLBP SLC10A4 SLC11A1 SLC12A2 SLC12A7 SLC14A1 SLC16A14 SLC16A3 SLC16A9 SLC1A1 SLC1A6 SLC22A5 SLC24A3 SLC25A11 SLC25A15 SLC25A17 SLC25A18 SLC25A25 SLC25A26 SLC25A28 SLC25A3 SLC25A34 SLC25A36 SLC25A37 SLC25A38 SLC25A4 SLC25A40 SLC25A44 SLC25A46 SLC25A5 SLC25A51 SLC26A11 SLC27A2 SLC29A2 SLC30A5 SLC30A7 SLC32A1 SLC33A2 SLC35A4 SLC35B1 SLC35E3 SLC35G2 SLC37A3 SLC38A2 SLC39A3 SLC39A6 SLC3A2 SLC43A1 SLC43A3 SLC44A3 SLC4A7 SLC4A8 SLC5A3 SLC5A8 SLC60A1 SLC68A1 SLC6A12 SLC6A15 SLC6A8 SLC71A1 SLC8A3 SLC8B1 SLC9A5 SLCO3A1 SLCO4A1 SLF1 SLIT1 SMAD5 SMARCC2 SMARCD1 SMARCD2 SMG5 SMIM3 SMOX SMU1 SMYD3 SMYD5 SNAP25 SNAPC4 SNCA SNRNP40 SNRPA SNRPB2 SNRPC SNRPF SNRPN SNU13 SNUPN SNX12 SNX2 SNX3 SNX5 SOCS5 SOD3 SON SORBS3 SORCS3 SORL1 SOX12 SOX2 SOX9 SP110 SP5 SPAG9 SPCS1 SPCS2 SPCS3 SPECC1L SPEG SPEN SPIN3 SPINT2 SPIRE1 SPN SPRN SPRY2 SPSB2 SPTBN1 SPTBN2 SPTLC1 SQLE SQOR SRCAP SRD5A1 SREK1 SRP54 SRP9 SRPK2 SRR SRSF8 SSBP3 SSPN SSR2 SST SSX2IP ST7 STAM STAP2 STARD13 STARD3 STARD8 STAT1 STAT2 STAT5B STAT6 STAU1 STAU2 STH STIMATE STK3 STK35 STK36 STK4 STMN1 STMN4 STOM STOX1 STRBP STRN3 STT3B STX6 STXBP5 SUCLA2 SUGP2 SUGT1 SULT1A1 SUMO4 SUPT3H SUPT4H1 SUPT6H SUPV3L1 SUSD1 SUV39H1 SUZ12 SVOP SYCE1 SYDE1 SYF2 SYNCRIP SYNGR1 SYNGR4 SYNJ2BP SYNM SYNRG SYT1 SYT11 SYT15 SYTL4 TAB1 TAB2 TACC1 TADA1 TAF1L TAF2 TAF7 TAF7L TAF9B TAFA2 TAOK2 TAP1 TARS1 TAS2R10 TAS2R14 TASP1 TATDN1 TBC1D13 TBC1D19 TBC1D2B TBC1D7 TBC1D9B TBKBP1 TBL1X TBL1XR1 TBL2 TBX2 TBXAS1 TCEA2 TCEAL1 TCEAL7 TCF4 TCF7L2 TDG TDRD1 TENT2 TFAP4 TFB2M TFCP2 TFDP1 TFDP2 TFE3 TFG TGFB3 TGM2 THBS3 THOC2 THOC7 THOP1 THYN1 TICAM2 TIMM17A TIMM22 TIPRL TK2 TLE5 TLR10 TM2D1 TM2D3 TM6SF1 TMCC2 TMED10 TMED2 TMED3 TMED4 TMED9 TMEFF2 TMEM106C TMEM107 TMEM109 TMEM121 TMEM121B TMEM126B TMEM128 TMEM132D TMEM141 TMEM147 TMEM14A TMEM14C TMEM163 TMEM169 TMEM17 TMEM170A TMEM177 TMEM178A TMEM18 TMEM183A TMEM186 TMEM200A TMEM39B TMEM54 TMEM60 TMEM65 TMEM67 TMEM81 TMEM86B TMF1 TMLHE TMT1B TMTC3 TMX2 TNFRSF10B TNFRSF1A TNFRSF25 TNFRSF6B TNIP1 TNIP2 TNK2 TNPO1 TNPO2 TNPO3 TNRC6A TNS1 TNS2 TOB2 TOM1 TOM1L1 TOP2B TP53BP1 TP53I3 TP53RK TPD52L1 TPD52L2 TPI1 TPM1 TPP1 TPRA1 TRAF1 TRAF2 TRAF3IP2 TRAM1L1 TRAPPC10 TRAPPC4 TRAPPC6B TRHDE TRIM23 TRIM37 TRIM41 TRIM44 TRIM45 TRIM47 TRIM56 TRIP10 TRIP6 TRMT1 TRMT2A TRNT1 TRPC3 TRPC4AP TRUB1 TRUB2 TSC22D3 TSGA10 TSNAX TSPAN13 TSPAN3 TSPO TSPYL5 TSR2 TTC13 TTC21A TTC5 TTC8 TTL TTLL12 TTLL3 TTLL7 TUBA1A TUBA1C TUBB TUBB3 TUBG1 TUBG2 TUBGCP5 TUBGCP6 TULP3 TUSC1 TUSC3 TUT1 TUT7 TXN TXNIP TXNL4A TYW3 U2AF1L4 UBA3 UBALD2 UBAP2 UBB UBE2D2 UBE2E2 UBE2E3 UBE2F UBE2G1 UBE2G2 UBE2H UBE2K UBE2L3 UBE2T UBE2V2 UBE2W UBE2Z UBE4B UBFD1 UBLCP1 UBOX5 UBQLN1 UBQLN4 UBR3 UBR5 UBXN2A UBXN8 UCHL3 UCHL5 UCK1 UCK2 UCN UCP3 UFM1 UHRF1 UNC5D UNG UPF1 UPF2 UPF3A UPP1 UQCRB UQCRC1 UQCRC2 UQCRFS1 UQCRQ USF2 USP1 USP47 USP49 USP9X UTP14C UVSSA UXS1 UXT VAMP7 VAPB VARS1 VASN VBP1 VCF2 VDAC1 VENTX VGF VIP VNN2 VOPP1 VPS11 VPS16 VPS25 VPS29 VPS41 VPS4A VRK3 VSX1 VTI1A VWC2 VWF WAC WAPL WASHC5 WBP2 WDFY1 WDFY3 WDR12 WDR26 WDR35 WDR41 WDR45 WDR47 WDR70 WDR77 WDR81 WDR83 WDTC1 WFS1 WHR1 WRNIP1 WSB1 WWC3 WWP1 XAB2 XKR4 XKR6 XPC XPNPEP2 YAF2 YARS2 YIPF1 YJU2 YME1L1 YPEL1 YPEL3 YRDC YTHDF1 YWHAB YWHAQ YWHAZ YY1AP1 ZBED3 ZBTB16 ZBTB2 ZBTB39 ZBTB40 ZBTB44 ZC3H18 ZC3H3 ZC3H8 ZCCHC12 ZCCHC17 ZDHHC1 ZDHHC13 ZDHHC18 ZDHHC3 ZER1 ZFAND6 ZFHX2 ZFP14 ZFYVE1 ZGPAT ZHX1 ZKSCAN5 ZMAT3 ZMIZ2 ZNF136 ZNF14 ZNF140 ZNF148 ZNF160 ZNF175 ZNF223 ZNF224 ZNF239 ZNF264 ZNF266 ZNF277 ZNF317 ZNF32 ZNF324 ZNF329 ZNF395 ZNF398 ZNF432 ZNF45 ZNF468 ZNF480 ZNF503 ZNF526 ZNF540 ZNF544 ZNF558 ZNF562 ZNF565 ZNF579 ZNF581 ZNF585A ZNF600 ZNF606 ZNF609 ZNF618 ZNF621 ZNF624 ZNF638 ZNF641 ZNF646 ZNF687 ZNF69 ZNF740 ZNF763 ZNF766 ZNF773 ZNF785 ZNF786 ZNF83 ZNF875 ZNF93 ZNFX1 ZNHIT3 ZPR1 ZRSR2 ZSCAN26 ZSWIM8 ZZEF1
